Gene lists read by software from the paper's tables and supplementary files (Rummagene). Names were converted to human gene symbols, whatever the organism studied; row order is not kept.

Genes (2356): APOB FANCE CHGA SHROOM3 GNAT1 FGFR3 DIAPH2 H2AC11 PPP1R9A PVRIG RASAL1 JAKMIP2 XIRP2 SHANK2 HDAC2 FLG LEMD3 SNX29 MUC4 KDM1A SPTBN2 PIK3R5 TP53 SERPINA1 NSD2 MYH4 EP300 TRPV5 ERBB2 SNX31 A1CF NUP210L STC1 PPM1J NPNT H1-3 HSPB8 ASH1L PATZ1 SPTB TCF12 XPC DNMT3A FAM111B VHL NFE2L2 KLHDC4 CTDNEP1 GSDME PTK2 GUCY1A2 GPX5 TP63 MTUS2 TFAP2D OTUD7A TLL1 DGKA TRERF1 C6orf136 GLI3 DDX10 ZFHX3 FAS CDHR3 PLCB4 ZNF99 UBE2D1 NFAT5 ZNF292 ITGB7 AKR1B10 VCX3B SYK SRSF2 USP7 NFATC2 CACNA1E ADCY1 IL36A MED13 LAPTM4B XPNPEP2 KIF21A KCNAB1 PDZRN3 MAMSTR ZNF362 ASL STX2 MINAR1 ATP2C2 SCN5A KIF5B PTPRC IL18RAP SYNE3 PRCC CREB1 ACVR1 FGFR2 ASXL1 F8 DDX5 TFRC DTHD1 KDSR NF2 PAX5 CACNA1A NCOR1 PHF3 MRPS31 DLK1 USP28 RAG2 HOXD11 ADRA1A USP5 HEXA FAT1 PRB4 CCR5 SRSF3 HECW1 PTPN22 LRRN3 BRD7 BCLAF1 PDHB LOXHD1 C2CD4C OFD1 GIGYF2 IFIT3 FLT3 ACOXL ERF LRRIQ1 PLSCR4 KIF27 ANPEP NLRP1 BAZ2B AKT2 PTPRO GNAQ NMBR MGAT3 DCAF1 MAP2K3 FSIP1 ACTL7B PRKCI MARK2 KTN1 PPP3CA TSPYL2 BHMT2 HINFP TMTC2 SDK1 SIRPB2 ZNF536 CDKN2C TMEM201 SKI BIRC6 RAF1 OR2D2 ADGRL2 MSH6 TLR6 PIK3CA COL2A1 RASGRF2 ZFR2 KIF1B H4C8 PLXND1 CNTN5 CDKN2AIP SDHB AKAP11 UNC80 NR3C2 JAZF1 SMG6 H1-8 ARHGEF10L PTPRB GPR32 FAM171A1 OR5B17 CCDC81 ANO4 NUTM2A HLA-B TTN USP29 SMC4 CYP2A7 ZNF620 SOX21 NR4A2 NLRP5 NKTR HERPUD1 CTNNA3 GRIA3 IRF8 ST6GALNAC3 CCNB1IP1 MYOM3 RPS6KA3 RO60 SLC34A2 PDGFB CRACD ALKBH6 FUS SETBP1 PABPC1L FTCD FBXO32 DNAH5 N4BP1 EI24 DLEC1 SLC9C2 OLIG2 ATXN1 SLC1A3 IRF6 H1-4 BAZ1A NSD1 KCNN3 TRAF3 EZH2 PARD3 OR52N1 H2BC17 BTNL3 HELZ2 LMX1A OR2T4 RABEP1 USP10 PIK3AP1 TRIOBP SLC16A4 CIROZ LMO1 NCKIPSD PICALM MUC2 LRP1B CDH13 LYN RBPJ B4GALT3 ACE PIK3C2B CD74 SCN10A TCF3 CFAP70 CD200 LRP2 SYNE1 TPR ASXL2 MPL FOXR2 ZG16 POF1B SHQ1 C1QL2 SMG1 ZZEF1 MCHR1 HERC1 LCK MST1 ARNT HNRNPA2B1 DAZAP1 PRKCG ACSM1 CHD9 CTCF USP9X HOXA7 COL22A1 PTPN11 RESF1 OR4C46 ARMH3 MLH1 SNRPA CLK3 RADIL OR8H2 PODNL1 PRKAR1A SUFU MED1 SORCS2 MAGEA1 MAP7 SHANK1 FGFR1 BMP5 ARHGAP35 OR10R2 BTLA TM4SF18 MECOM H3-5 XRN1 PRUNE2 CSH1 CHD8 NCSTN SPART ZEB2 NFKBIA PIK3C2A AFF2 FMR1 HTRA1 GOLGA6L6 FAM50A ZFHX4 MGAM SDHAF2 TAP1 GLIS2 FAM133A SRPX SSH3 OR2W3 RECQL4 ACSL6 STAT3 PKHD1L1 OR4A16 OR4K14 TET3 BICRA SETD1B FANCD2 RTL9 DCLRE1C NCOA1 CBLB LRIG2 IPO5 H1-5 APOBEC3B SPRY3 PTEN H2BC5 BABAM2 TAF11 CFAP45 DICER1 MAGEC1 GOLGA5 AFF1 MAS1L BRINP3 DCSTAMP DUSP7 TEX14 RFC1 CIMIP2A ABL1 BPIFB1 BTN3A2 SMO STAT6 MKRN3 FGF19 ABI1 CEP76 ARID3B OR51I2 IGF2 SORCS1 ZBTB5 LRRK2 CCR7 MYOCD SLC38A3 EIF2AK1 NRG3 CD70 CCND2 SETDB1 TGFBR1 KLHL6 SATB2 DSC1 ZFP91 INPPL1 TYSND1 EEF2 SIX1 DCTN1 TRIM58 PACSIN1 ATP5F1B C6orf118 SRSF1 CD79A OR6A2 FYB2 ARHGAP28 CALR OXA1L MALRD1 SLITRK5 TNFAIP3 RPL22 CMKLR1 SKP2 WDR45 CHD3 MROH2B STIL GCSAML MAP3K13 OR4C15 FCSK AOX1 MRTFA IFI27 ZEB1 HVCN1 CSNK2B TBL1XR1 CCDC102B EGR3 KAT7 NUP133 SHTN1 CNTNAP1 PKP4 DNAH14 PPARD TMSB4X SLC38A8 AURKA ZRSR2 ANKLE2 SIX2 OR11L1 TLL2 PRKX EIF1AX ZBTB20 BRD3 RYR1 IGSF10 GPS2 SAMHD1 CPEB3 TRPA1 CDK12 MAP4K3 MDC1 RPS15 ELAVL2 ABCF2 CNTNAP5 TRHDE WNT5B TPM3 ACSM2A GLIPR2 ZNF804A NRXN2 PAX8 ATIC ZNF830 CALCR CD28 LZTR1 SYT10 CDC73 IRF5 KRT222 LPP NUMA1 SERPINA12 MAP3K12 ZWILCH CRTC1 EPRS1 NETO2 EPHA4 BTG1 KBTBD4 MGA ATG13 PORCN CSNK2A1 MBD1 UGT2B10 EPHB6 STYK1 ADGRB3 OR2A2 DYSF CDH11 FXR1 HYCC2 TP53BP2 ATF7IP SEMA5B HUWE1 WT1 CNKSR1 RELN P2RY8 AFM BRD4 SLITRK3 DGCR8 MAX NFE2L3 CASP9 RASGRP2 PAFAH1B2 ZNRF3 EDC4 MEF2B PIGT IGF2BP2 ARID1B PPP2R5A KDM2B RBM15 ZRANB3 TG RFWD3 RAB42 WHR1 MED12L ZNF687 KDM1B PIK3CD P4HTM FAM47C NOTCH2 LTBP2 MEP1A PTGFRN HECW2 GPHN SMAD4 H2BC9 KNL1 CSMD3 SLIT2 BRCA2 PTMA AHI1 IL7R PIK3IP1 TACC1 ZFP36L1 MAML1 CSMD2 PTPN2 SET ERC1 CHD1 EGR2 SIRT4 DHX9 SMG8 GNA12 GRIN2D WDR24 PRF1 USP13 FMNL3 ADGRV1 TAS2R60 PCDH9 HMCN1 PCDHB1 PNN NCOA4 SIRPB1 NTRK3 KCNB2 CLP1 CDX2 PER1 CUL1 HOXA13 PIK3C2G CHPT1 DYNC1I1 CREBBP RREB1 ANK2 CACNA1H H3C8 ASPSCR1 OOSP2 ARHGAP26 MYBL2 LSM14A RHBG ATR RRAS2 CRNKL1 PHLDA1 CUBN SNED1 VEZF1 FOXL2 GAL3ST1 TAF1L CTNNB1 WNK1 CHD5 CCDC28A CSPG4 MITF GRM1 NDC80 MSH5 KDM6A TRO SS18 FBXO31 LTK KLF2 BLM CDC42BPB PNKD OR2T33 OCRL COL12A1 CHEK2 BOC TRPV6 MAP3K5 NAV1 FOLH1 IL2 SFXN4 TNFAIP6 FREM2 TPX2 ABCD1 CHMP2B LRRTM1 EPHB1 SLC4A10 GNA11 H2BC12 ITLN1 ITPRID1 NFIB RASSF6 ESR1 TENT5D GATA3 TNRC6A GMPS GPAT4 MGMT THRAP3 LMNA EIF2AK4 CFAP74 FANCC H3C4 SMU1 TSC2 RIMS1 ARHGAP5 LRIG3 LATS2 INHBA FAT2 OR4L1 IFT140 KNDC1 H4C9 CYFIP1 NKX3-1 CAMTA1 PRDM2 ADAMTS12 DYRK1A TP53INP1 HIKESHI POLRMT ELF4 BCL3 CDKN1A EPAS1 THBS2 GRIK3 PRKCZ RELB ING1 SYNGR2 PPP6R2 DAO INO80 ETV5 RALGDS SMARCE1 ABLIM2 NOTCH1 CYP2E1 SPHKAP COL6A3 PLEKHA8 BCL9L ANKRD17 PALB2 PPM1D ZNF208 IGF1R ETV1 LRTM3 CREB3L4 KANSL1 CDC25C DNAH12 CYSLTR2 NT5C2 PPARG WDR12 FHIT RAPGEF1 ZNF595 MUC16 NOTCH3 PAPLN CD83 ADAM10 FCGR2B STRADA KCNJ5 TRIP11 MAML3 EED PNLIPRP3 BRPF1 HSF1 DNER FAM117A RUNX1 GDF5 GPATCH4 BCL9 MAP2K1 ZNF429 MSH3 ZNF479 WDR75 EPHA3 OR2M4 ARSD FGFBP1 ODAM ARID2 VMA12 HGF DDX51 CYLD CUL4B CASP8 OR10G7 ZNF823 CRB1 IL6ST CFAP47 CLEC19A MYO9A CHCHD7 ZNF217 SND1 DRD3 CIC CABIN1 EPB41L3 CHD7 BCL11A CALD1 SETD2 NEK2 TMEM127 SIRPA ECT2L CLCN4 FGA TLR4 ADAMTS9 RGS7 ZMYND10 ADAM22 CD1D ZIC4 SMC2 SALL4 CNBP HSPA4 RFTN1 DPP6 CCNB2 H1-2 NFKB2 SDHA ZDBF2 FOXA1 EP400 RPGR PCDH15 TPTE2 WNK2 CHD4 LRRC17 POLE LCE4A SYNE2 KLF6 TGFBR2 SRRT ZFX DOCK8 FBN2 LAMA4 ARID5B YWHAE ITPR3 SPHK1 CFHR2 DBR1 CLCN7 DMD DDX25 TXNIP OR8K1 MYO5A POU2AF1 CELF4 PAN3 ATP10B HNRNPU CTNND2 ARHGAP32 GNA15 CCER1 KHSRP COL11A1 SEMA3E SWAP70 TMPRSS11D MMP13 ZNF180 FCER1A HRAS PTCH1 GALNT13 ADGRG4 RSPH14 HMGA2 AREG TRAF2 EPYC ELOC MAGEA6 CBL ZNF750 POLG NIPBL RFX6 GLYR1 ZNF497 ATM TMEM40 COL3A1 NDUFB9 FEN1 PRDM1 TMEM147 ERRFI1 PTPN12 SPMIP4 DNMT3B ATF1 H2AC6 NBN RPS2 FOXR1 TNN PREX2 CACHD1 GPC3 CDH17 PI4KA MTHFR DOCK4 ANGPT1 HOXC11 SOX9 VCAN CHIC2 NCOR2 ATAD2 FAM135B PAG1 DIS3 PWWP2A MLLT3 TPM4 CMTR2 HOOK3 TGM1 TEP1 NUTM2B NMRK2 PTCHD4 RANBP6 TAL1 S1PR2 ADAM7 NGEF GPAM LRRC7 TAF1 NAB2 VARS2 JAG1 ADAMTS3 PTPRU PIERCE2 RTTN KIAA1549 CARD11 STAG2 KIF16B TLR5 PPP6C FCRL4 GTF2I DNAH9 VPS13B SRCAP RAD21 FSTL3 WAS TFE3 NSD3 RASA1 ZAN H3-3A MLLT6 SYNCRIP LRRC55 GPC5 CDX4 NDUFV2 CD274 TYRP1 CCDC63 CCNL1 DSE LRIG1 CTIF HIF1A PBRM1 XPO1 COL14A1 PDIA4 NTHL1 ZNF638 STAT5B SULT1B1 PAX2 ACD FIP1L1 RAPGEF5 RANBP9 CDK13 SIGLEC8 PPFIBP1 MCHR2 RHOA NRXN1 RNF43 CACNA1D ACAN PRKAB2 EML4 NSMAF BCL7A RSBN1L TNFRSF17 KMT2C LRP1 TOX CDH2 TCP11L2 SYT4 WWP1 GRB2 COL1A2 FES AMPH FOXE1 ADNP ZNF471 ABI3 PMS1 STK26 PCSK5 PDCD6 MCL1 XPO4 SRGAP3 STK11IP GRIA2 TLR9 SH2B3 REL TCHH ZMIZ1 FLNA EPHA5 MAP3K1 CNTRL TLX1 ZNF804B TDG FZD3 KLHL8 DNAH1 TP53BP1 CX3CR1 PIK3R2 RAD51B MAML2 CPQ PDCD2L INPP4A PKHD1 FBXO11 RXFP3 SPAG17 PARP4 PLXNA2 SLC7A6OS SMARCA1 SAV1 DTX4 SPEN GNPTAB ID3 IL1A RIPK1 BCL10 JUN RHOB USP16 MYL12A ZSWIM3 UBE2A EGFR DLC1 CDKN1B DNAH2 MAPKAPK5 AKAP8 E2F3 RIT2 TFG IMP4 ADAMTS6 MAP2K7 MTOR FGF2 CCT6B EIF2S2 CDC42BPG ATXN3L PTN IKZF2 ARHGEF12 VILL BCORL1 RNF111 CDHR1 TNFSF10 AZIN1 FEV H3C3 SSH1 PRRX1 INTS12 PCDH18 BCL2L12 AFDN ADGRL3 CHST11 MEN1 HAVCR1 STK11 ADH1B DLL1 TOP1 SPN DACH1 RB1 WWTR1 CDHR2 PDAP1 PEG3 CFAP54 EXPH5 FANCG TLE4 OSMR PLCG1 SGK1 ATG2A ATP2A2 KRTAP20-2 SDC4 H2BC11 ZNF28 NEFH SALL1 RET KDM5C TCL1A ACVR1B NEURL4 FGF5 NOXA1 IL33R IRF2BP2 GRHPR COL9A2 HNF1B KMT2B MAGEC2 LDLRAD1 IDH1 KCNU1 TLE1 RSPO3 PTK2B CARS1 KDM2A ADAMTSL3 CCNI NEDD4 TEX15 KIF1A CCT8L2 MYOM2 HIVEP1 POT1 HNRNPK DOCK2 FKBP9 MDM4 SBSN EVC2 MUC6 USP6 STAT4 DUSP16 CEP152 CDC50A POU5F1 FAM171B FOXO3 FOXQ1 VN1R4 TTK TUBGCP6 IL2RG PTPRD AHNAK ARHGAP4 KIT HSPA1L SLC45A3 SEMA3C CRTC3 JAK1 AQP12A PRKD1 RYR2 BCOR ATG7 CEP170 NPM1 RNF207 ADCK1 PPP1R3A SMG7 METTL3 PLCD1 MAPK7 FAT4 FLT4 BANF2 PML AR ERBB3 DNM2 GLI1 PLXNB2 TSC22D1 CCDC88A FOXK1 IKZF1 ERBB4 DNMT1 TRPM3 NRG1 DDR2 TPO MKI67 CASP3 BCR FANCF CDC27 TGFBR3 ST3GAL6 MYBL1 TRPM1 AADACL4 RPS27 NUP98 CD58 SUZ12 CLTCL1 HK3 STIM1 APOBEC2 IKZF3 CREB3L2 CYP2C9 DLG3 TNR IL13RA1 FH FAT3 COXFA4L3 LGALS1 ZNF469 MLLT11 KMT2D S100A7 IL21R DSG4 GPRIN1 RPTOR NEUROG2 FOXP1 CACNA1C DSG1 EIF4A2 DDX6 ATP6V1B2 HSPG2 USP31 CPS1 CBARP H2AC7 EDNRB CYP2C8 KRTAP4-5 DUXA HOXD13 CLIP2 MLF1 DHX58 MLH3 PIK3C3 BOK ZNF770 MYT1 MDM2 KCTD8 TRAF6 METTL14 USH2A ZNF658 COL1A1 CRTAM CLSTN2 RGL1 GATA1 ABCB1 FLT1 FLCN TNFRSF14 XPA HMGB1 NID1 C3orf70 NAT10 MYCBP2 FSCB IRAG1 TSHZ3 HLF MTMR8 ATP2B3 CLIP1 UBA6 CDH19 LCTL ITK PIM1 PMS2 SSX1 ACVR2A SLC6A2 PCSK6 MAGEC3 PAIP1 SEMA5A PDGFRB TMEM220 GPS1 RXRA GPR174 ALK LETM1 FPR1 PRG4 EWSR1 BRPF3 SIN3B ADAMTS17 PNPLA7 PDS5A HTR1E MARK3 PRB2 LRRC37A3 KAT6B MLXIPL CCKBR SELP UCHL5 ZNF765 SMC1A CCDC102A RAC1 BTG2 EPHA2 OR5T1 TNFSF8 SMAD2 CIMAP1D GML ZNF384 TLX3 UNC13C IMPG2 MAST3 CDH24 DCHS1 AFMID LUZP2 LDB1 PHF6 FMN2 SFRP4 MYCL PGAP2 NF1 DDIT3 ACO1 RGPD3 AZGP1 FZD1 UACA TMEM216 EIF4A1 CHST10 CLTC RBMX ACTG1 BAX CAP2 GORASP1 TNFRSF10A OBSCN ERBIN KRTAP13-3 KLF4 RBMXL3 LYRM9 VWF ZNF462 LATS1 GXYLT1 PLXNA3 ITIH1 TBX3 OR4C6 C2CD3 NLN TKTL2 QKI DDB2 PGR CPAP AXIN2 ST6GAL2 RBM27 TRIO PRKCB CIITA EIF3E RUFY1 INSR LTBP4 SDK2 ENTPD6 SPECC1 CTNNA2 PHOX2B ELL EPHB4 FOXM1 ADAM29 ALDH2 CCR4 CCDC61 MYOD1 DNAJB1 SLC2A13 TBX22 NACA ATXN3 OR10AG1 ZNF572 PCDHB8 SPTAN1 RIMBP2 GNB1 ALB SLC29A2 CENPF IL1B ANKRD26 FSTL5 MTCP1 MAP2K2 KRTAP4-3 CRLF2 CUL7 CCNC ULK2 DIAPH1 NRXN3 MORC4 IRF7 LILRB1 BARD1 CCNE1 BABAM1 TWNK HHAT NTRK1 NCAM2 KMT2A BTK ERCC4 NONO CSDE1 ZCCHC12 OMD GRM3 EPG5 ATRX OR2T35 IGFN1 MED12 GPRIN2 RBM12 AJAP1 TDRD10 ZNF668 SALL3 ODF4 USP44 TNF TCEA1 LRRTM4 TM9SF1 ADAMTS18 ELN PIK3R1 SACS RBBP6 NOP58 RBM39 PPP2R1A ARPC1B SSX4 DISP2 SPATA18 KIF2B TTLL9 AFF4 SHKBP1 SF3B1 CNTNAP3 CBFB PLEC SRC TAL2 PLA2R1 ZMYM3 MET OR5L2 SIRAL1 PLAG1 AKAP9 AGO4 RASGEF1C MLLT1 IRF4 NCAPH2 TMPRSS11A WDR86 SPANXN2 SMARCD1 IL4R CD163L1 ETV6 PRPF40B PHIP NALCN FLI1 CHST1 NRG2 EPC1 MSN NIN TSC1 OR5L1 OR10A7 BCL2L11 DIP2C UBR3 NOTCH4 FANK1 MRAS FNBP1 IRF2 NCOA2 ATP10A UTP20 CDH12 ECT2 RPS13 CANT1 PSIP1 SPTBN4 EXT2 AMOTL1 KNSTRN HDAC7 IDH2 LAMA3 PNRC1 ANK1 IGF2R CC2D1A EYS TCP11 ANKRD12 TXNDC8 TBP CDON CREBZF DPYD POLD1 YTHDF2 PDE7B RHOH ITGAE DUSP9 KHDRBS2 DDX55 ROS1 ZNF844 RICTOR COX6C ZNF483 FRMPD4 RARA ASTN1 KEL PRDM9 OR52E8 RSPO2 PAK3 MIER3 MRPS21 CNBD1 FBLN2 MMS22L SMAD3 PATJ ZNF831 VWA7 PAK5 ABCC9 CABLES1 HES1 NBEA FRMD7 ZFP36L2 CASZ1 DRD5 SNX25 IQGAP2 DCAF4L2 H3C2 RPN1 DTNA HOXA9 LEF1 SLC15A2 KMT2E LMO2 ROBO2 CELSR3 RGS12 PTPN1 KRT15 RFLNA LFNG ZBTB16 STRN HEY1 NAV3 ERG ALS2CL CCNQ SS18L1 MED23 MSI2 HNF4A KRTAP5-5 KARS1 POU2F2 CSMD1 MYC MICAL2 CPNE1 PIK3R4 SERHL2 MPO GABRG1 SLC39A12 SMARCB1 ZIC1 NUDT14 SCN11A CSF3R TENT4B FOXK2 SNRK CBLC EEF1A1 NBPF1 VAV1 WDTC1 UGT2A3 PDZD2 ATP4A NTRK2 CNTN4 SEMG1 TFDP1 RAG1 TRPM2 HOXC13 AKT3 GNAI2 FUBP1 KRT13 CNOT3 PABPC1 RIT1 N4BP2 CCDC120 GOT1 RELA AMY2B CREB3L1 SH3GL1 LIMCH1 FOXA2 PROM1 DROSHA AKAP13 CDK6 GLRA3 TRIM23 NFKBIE H3-3B SBDS RASSF8 TGIF1 SLC5A3 BCL11B TCERG1 ABCC5 PDSS2 GABRA6 AHNAK2 ABCG8 TIMM17A MYO18B STAG1 LPAR4 WDCP F5 HTR3C BRSK1 CEP89 GNA13 COL4A1 POLR1G PRSS1 COL25A1 ZHX2 ITCH PPP1R15A TRIM33 PDGFRA SERPINB13 TCF7 TBC1D3B ALMS1 BMPR1A GNAS SLC26A3 CEBPA PTPN13 IWS1 AHCTF1 DEK ABCA10 NCOA3 BAP1 SAMD9L WNT2 MAP3K4 TMPRSS2 PASK COL4A2 MST1R EVPL VANGL1 FLYWCH1 CTSS WDR64 RPL5 CNTNAP2 H2AZ2 ADAM2 MACC1 CACNA2D1 FBXW7 NUTM1 MAPK1 SOX5 MNX1 LCP1 BRCC3 GRM8 TBC1D32 RRAS CHD2 CDH18 SMURF2 GATA2 TRIP12 KEAP1 SI TERT ATP10D NRAS DACH2 MYH9 OR6K3 WAC CNTN6 MNAT1 PASD1 ELAVL3 CNOT9 NXF1 SOAT1 CDKN2A PAX3 ZBTB7A MRPL18 PLCE1 KDM5A CCND1 PRLR CCND3 OR9A2 HRNR LARP4B ANKRD36 PIEZO2 HSP90AB1 ZMYM2 MUTYH PARD6B ARAF SAGE1 CSF1R GLT8D2 SPTA1 SHPRH LEMD2 DNAAF5 SLC44A3 FBXO28 DAXX H2AC16 CARD6 ETNK1 KCNA6 UNC5D ETV4 OR4K1 H4C2 U2AF2 HNF1A KIF21B B2M TRAF7 FANCA SPTBN5 IRS1 AMER1 TRRAP HERC2 ACVR2B OTOGL TSHZ2 COL6A6 PAX7 ADD3 CDH10 CD209 BNC2 TNC UBR5 CLASP2 XBP1 WIPF2 LMCD1 PCBP1 TRIM24 ASB15 VTI1A IKBKB NCAPD3 AGBL2 ESPL1 RNF213 CHPF2 MSR1 CTNNA1 SNX7 RBM10 H4C4 KBTBD11 LAMC1 CARD10 EZH1 PBX1 PTPN6 MYB PCDH11X MUC1 PDGFC MPEG1 UBR1 CXCR4 TEC POTEC ZNF677 GOPC TMEM132B FOXO4 WDFY3 CD79B ALPK2 CLASP1 MYD88 CUX1 KDR RANBP2 JAK2 SLC17A5 ARID1A KLHL5 ELMO1 NLRP3 SSX2 DPY19L3 PPIAL4G HLA-A COL5A3 DSC3 MYCN DRC9 MOS LHFPL6 UNC5C SLC6A3 SLC4A5 MAP3K9 LYL1 MAGI2 MAFB ASXL3 MYH2 TMPRSS13 PIK3CG MYO1B HDAC9 BRD8 SCUBE3 H4C5 MALT1 TNFRSF1B NTN4 KAT6A TBK1 TFAP4 PTPRK GNA14 KRTAP12-1 SON TFPT EZR LLGL1 GPC6 MXRA5 KLF5 KMO TRAK1 TLR2 MAP2K4 ITGA4 ANKRD24 ADGRD1 NIPA2 OMA1 GPR183 POTED ITGAV NR1H4 PIK3CB ELF3 GRIN2A DMXL1 ZNF133 HECTD1 EXOC8 BCL2L10 DST SLC7A13 RHEB DENND4B REV3L TBX18 SLCO1B1 IGLL5 ACTL6B LRRK1 PROSER1 ZIC3 OR1M1 THBS1 PFKP OR10G9 DHX30 WRN COL7A1 CEP43 AGTR2 ABCA7 ARRDC5 SLC12A6 CAMKK2 THSD7A NBL1 PTPN14 SF1 EPHA7 TCF7L2 CDH1 GBE1 NCF2 MAF DDX41 FANCM NUAK1 USP25 PTPDC1 DDX60L UBB TRIM48 DNAH11 PDCD1LG2 NEBL HCN1 KCNA4 RCAN2 FOXO1 CYP4F22 PROKR2 RNF20 KREMEN1 HIP1 ERCC2 TMEM243 TRAF5 SFPQ PPM1L WAPL EXOC2 ZBTB7B FHOD1 SLITRK6 AJUBA HEPACAM2 SLC15A1 TGFA NDRG1 ABCA13 ZNF331 FYN ZCCHC8 G3BP1 PCDHB6 SPOP CARF PTPRT ITPKB ARIH1 DDX3X LEPROTL1 PRDM16 EPHA1 EIF3A SOS1 HMGA1 CDYL COL5A1 CIBAR2 JAK3 DOT1L RASGEF1A SCN9A CD1B BPTF TRIM51 OR2L13 HOXA11 EPHA6 CUL3 ASTN2 PRX NRK EPS15 ABCB5 TMCO4 PRKACA NR4A3 TUBA3C SCAPER MYH11 SYN2 VXN CEP83 HSP90AA1 FRMPD2 RIOK2 SIN3A SOCS1 TENT5C ELK4 DCTD ERCC3 IRS4 TDRD1 TTLL5 LUM PDE6G TET1 H2AC20 DCAF12L2 NADK TET2 PXDN HOXA10 THSD7B NLRC5 CNTLN CYP7B1 SDHD TAB3 PCM1 IPO7 BRCA1 TAF15 HORMAD1 ELF1 HLA-DRB1 UNCX LRFN5 MUC17 NHERF1 SMARCA4 CNGA4 PKD1L2 GABRB2 MSH2 PCED1B ZNF226 FCRL1 PDYN MLLT10 WIF1 CNTN1 RIMS2 TP73 AXIN1 ACTB PLB1 ATP8B2 DNAH7 H2AC17 APLNR NR3C1 BRAF PITPNM2 CARNS1 BIRC3 RUMY4 BCL6 TSHR RNF103 CDKN2B CBFA2T3 EDAR SMC3 DUSP2 SLC6A11 MACF1 NPAP1 ESRRG NUDT11 ANK3 EYA4 IRX6 TRPS1 WASF3 ZNF608 ADD2 CDC42 PEAR1 CDK14 RHPN2 MEF2C MAPK8IP1 CCDC6 KALRN MB21D2 SCAF4 EMG1 SLC6A15 GAS7 PCDH17 LTA4H HYDIN ALOX12 LAMA2 SMG5 ATP1A1 SAMM50 TRIM37 MAP3K21 CDH9 SMC1B CUL9 YEATS4 MCMBP EXT1 CDH23 H3C10 VMA21 OR4C13 CHD6 PHC2 LIMK1 NCAPD2 AKAP6 ZNF227 OTOP1 MEF2D DEFB115 U2AF1 TENM2 EPPK1 RUNX1T1 CD36 NUP93 NKX2-1 SOX2 SLURP1 HPD OR2A42 PDXDC1 FAM131B NUP214 ABL2 APOL2 BAZ2A C3 KLK2 LASP1 LRRIQ3 ISX SERPING1 MYH7 SLC1A6 PERM1 ALLC DCC CSNK1A1 RAP1GDS1 GABRA1 SSB ADGRL1 NEB RP1L1 PDS5B PXMP4 GUSB S1PR1 APC PTGFR CDK4 NRIP1 LBP RPL10 TMEM132D MYO1G RNF168 OVCH1 ADCY8 RAD17 MN1 AFF3 PFAS FAAH2 MAFA CCDC178 STK31 SOX17 ARNT2 SPRR2B ADGRA1 PIK3R6 FOXB2 ZNF521 ETS1 TBR1 TLR7 PTK6 ACSL3 PLCG2 POLQ CREB3L3 MOV10 EBF1 THAP12 ASPM TFEB RMI2 URB2 TMTC3 USP8 TSPEAR RAB40A DNAH3 IRAK4 SNX19 TRIM27 PLCH2 KRAS FGFR4 CTNND1 AKT1 CATSPERT NCAPG2 BRIP1 KPNB1 SDHC ACKR3 DCLK1 TBC1D12 UBA2 ARHGEF10 MAGED1 NSMCE2 CELA1 BCL2 CNOT1 ZDHHC4 ADAMTS20 ZC3H12A PRKCQ DGKI G6PC1 PCLO BUB1B LIFR PCNX4
Column: 13059_2018_1612_MOESM3_ESM.xlsx-2372_cancergenes_literature-symbol; 13059_2018_1612_MOESM3_ESM.xlsx-2372_systemslevelproperties-symbol
Caption: required. The lists of the (candidate) cancer genes are also available in Additional file **3**  Lists of all cancer genes, known cancer genes, and candidate cancer genes. (XLSX 840 kb)

Genes (707): SPECC1 KCNJ5 QKI LMO2 NCOA1 DEK ZFHX3 ARNT TFEB RALGDS SMO ITGAV POU5F1 ELN EP300 PIK3R1 BCL9L SMARCA4 LCP1 ETV1 ISX CD79B TFG PAX7 ANK1 PRPF40B CREB3L2 ATP2B3 MLLT3 ARAF LHFPL6 FOXO3 PRCC EIF1AX BIRC3 MUC16 FANCC BRCA1 CASP3 DDX10 IGF2BP2 CTCF NDRG1 KMT2C DDX3X ARID1A MYD88 CDK4 NBEA CEBPA LPP ACKR3 ASXL1 TSHR CDH17 PIERCE2 RNF43 KNL1 PPFIBP1 DROSHA ALK RMI2 TLX3 CBLC ZNF429 MALT1 CIITA DDIT3 CDC73 EGFR TET2 FES TMEM127 RAD51B ARHGEF10 CREB1 MUC4 PRDM2 MET AKT2 DDX5 U2AF1 MUC1 NSD2 ACSL3 AXIN1 HOXA9 PRF1 DCTN1 HEY1 KDSR NFKB2 CD274 PTPN11 POU2AF1 NUTM1 KDM5A ERCC4 CASP8 HOXA11 PALB2 UBR5 NRAS RNF213 TRIM33 ABL2 NTRK3 PBX1 FOXA1 ZMYM3 NIN ZNF479 NAB2 SMAD2 TPM3 FUS SDHD DNMT3A FAT4 GATA1 CSMD3 GATA3 DDX6 NKX2-1 ARHGEF12 TNC FAM135B ERCC2 TGFBR2 MAP3K13 ELL MPL EPHA3 TCF12 SMAD4 ECT2L CHD4 TCEA1 ERCC3 BAX GOPC ATF1 NFE2L2 DNM2 AFDN PHOX2B NR4A3 STAT6 FLT3 ATIC GLI1 SHTN1 CBLB CNBD1 PML XPC SIX2 JAK1 ARID2 CYLD RPN1 SUZ12 PAFAH1B2 MUTYH TAL1 PAX8 ACVR1B GNAS CTNND1 PIK3CB STAG2 NCOR2 CDKN1B TAF15 MITF LIFR BRIP1 THRAP3 SDHA ABI1 BCL9 CHCHD7 PAX3 PICALM HNF1A SRSF3 ARHGAP26 FH NUMA1 KLF6 MTOR NCKIPSD IDH2 XPO1 NTHL1 NFIB COL1A1 FANCG GMPS CCR4 PRDM1 MYH11 AKT1 BTK ETV5 FAS NCOA2 TP53 LMNA PHF6 CLTC ERBB3 FAT3 SF3B1 ABL1 TCL1A MAF RPL5 CEP43 TSC1 STIL MSH6 POLE CIC RSPO3 ETNK1 FANCE CNBP MAP2K4 FGFR2 SDC4 SLC34A2 RUNX1T1 BLM PABPC1 BRAF NOTCH2 KRAS MYH9 CEP89 ZRSR2 CYP2C8 KAT6B PDGFRA RUNX1 TRIM27 DDB2 ATR STAT5B SETD1B VAV1 HOXC13 FANCD2 H3C2 CXCR4 SOX9 ZNF331 PLAG1 TFPT CHST11 EIF3E STAG1 RABEP1 CUL3 DCC SNX29 IKBKB MYCL ELF4 HMGA2 POLG ETV4 KAT7 ROBO2 MYC IDH1 FBXW7 AMER1 NBN GPHN CD79A PTPN6 PBRM1 MSN PREX2 HRAS CCND1 TNFRSF14 WAS ERBB2 MSH2 BAZ1A LZTR1 FIP1L1 BCR BRCA2 LCK CSF3R FEV CDK12 SOX2 FGFR4 PDCD1LG2 RPL22 EED SPOP GOLGA5 LSM14A TMPRSS2 YWHAE JUN ZEB1 EBF1 ETV6 FEN1 DDR2 HIP1 VHL SGK1 ZCCHC8 SSX4 MB21D2 FOXP1 PTPN13 TFE3 CARS1 MYO5A HOXC11 CD28 RPL10 TBL1XR1 PTPRC HSP90AA1 ACVR2A PRKCB ASPSCR1 BMPR1A ARHGAP5 TET1 NRG1 LYL1 TSC2 NONO NT5C2 NUTM2B NFKBIE POLQ AFF4 CTNNA2 S100A7 SRC CRTC1 SMARCE1 JAK3 IL6ST ARHGEF10L BCL7A ROS1 CD74 PPM1D NUP214 NTRK1 MGMT KMT2D SOCS1 COL2A1 FGFR1 RHOA CTNND2 RGS7 CDKN1A MLF1 GRM3 PTPRT SBDS TRAF7 TENT5C WT1 HOXD11 TRIP11 CD209 H3-3B TBX3 BRD3 RAP1GDS1 TOP1 MYOD1 FSTL3 ALDH2 PRDM16 STK11 MLLT6 LEF1 USP6 PLCG1 SETD2 CALR CSF1R LRIG3 BRD4 LARP4B PRKAR1A ACSL6 CCND3 CUX1 DICER1 KDM6A EXT2 CPEB3 SYK SMC1A AFF3 PDGFRB EPS15 MAFB AKAP9 PPP2R1A KDR AR ATRX TCF7L2 SS18 TNFRSF17 KDM5C MDM2 CACNA1D KIAA1549 HIF1A MN1 RAC1 NUTM2A KMT2A RECQL4 CBL ERG HOOK3 PPP6C FOXO4 CASP9 PTPRD NACA CNOT3 CRLF2 IL21R TERT TAL2 EWSR1 PTCH1 KIT ZBTB16 SRGAP3 CDK6 MDM4 KAT6A DNAJB1 FAT1 TRRAP MED12 CNTRL NF2 CTNNB1 FANCA HOXA13 HERPUD1 EZR MSI2 CCNB1IP1 MAX FLI1 IKZF1 FANCF MTCP1 FBXO11 NCOR1 CCNC SLC45A3 WRN CLP1 CCND2 CCDC6 IL7R TRIM24 BCOR TNFAIP3 ACVR1 PSIP1 SFPQ ZNF521 TP63 HMGA1 IRF4 KLF4 SOX21 CAMTA1 HNRNPA2B1 IRS4 SMARCD1 EPHA7 TPR MAML2 HOXD13 BAP1 ZNRF3 DGCR8 TPM4 WWTR1 RANBP2 CDH11 ASXL2 SS18L1 SET CBFB BIRC6 B2M CDX2 SETBP1 FLNA FCGR2B BCLAF1 ERBB4 JAK2 FLT4 SSX1 PTPRK MNX1 RGPD3 MAP2K1 BCL2L12 ZNF384 RSPO2 ATP1A1 PTK6 BCL10 POT1 FNBP1 SFRP4 NCOA4 DCAF12L2 LASP1 RB1 CRNKL1 STAT3 PRRX1 N4BP2 CARD11 HSP90AB1 FOXL2 ATM DNMT1 JAZF1 KIF5B GATA2 PER1 CYSLTR2 FAM47C RET CCR7 RAD21 EPAS1 FHIT CCNE1 IL2 MYCN TLX1 PTEN RHOH OMD MLLT1 PRKACA AKT3 BMP5 FOXO1 P2RY8 CLIP1 FUBP1 EIF4A2 NPM1 BUB1B PWWP2A KTN1 HLF RBM15 NSD3 MAP2K2 MLLT10 PIK3CA EML4 BCL2 PIM1 GRIN2A CHD2 SDHB SMARCB1 REL H4C9 ELK4 DAXX SH3GL1 GPC5 SKI SND1 WNK2 SUFU BCORL1 PMS1 CLTCL1 NF1 GPC3 NUP98 ITK PPARG BCL6 SMAD3 CHEK2 PMS2 BCL11B WIF1 RBM10 BCL3 PAX5 GNA11 RFWD3 AXIN2 EZH2 BCL11A KLK2 PDGFB CDH1 FBLN2 FGFR3 CANT1 NSD1 TFRC MAPK1 ESR1 GNAQ STRN VTI1A KNSTRN POLD1 RAD17 FAM131B MLLT11 SDHAF2 PCM1 SPEN PATZ1 SDHC SH2B3 PCBP1 H3-3A ID3 APC APOBEC3B BARD1 OLIG2 SSX2 TEC FOXR1 CHIC2 A1CF SIRPA USP8 CRTC3 ERC1 MAP3K1 CDH10 COX6C LRP1B FCRL4 KEAP1 HLA-A LEPROTL1 WDCP TCF3 MLH1 ZMYM2 ARID1B XPA FLCN FKBP9 ELF3 CREB3L1 CDKN2C SALL4 COL3A1 EXT1 MRTFA CBFA2T3 CREBBP BTG1 MEN1 USP44 LMO1 MECOM SRSF2 MYB PTPRB NOTCH1 NFATC2 RARA CNTNAP2 RAF1 CDKN2A SIX1 GAS7 AFF1
Column: 13059_2018_1612_MOESM3_ESM.xlsx-711_known_tsgoncogene-symbol
Caption: required. The lists of the (candidate) cancer genes are also available in Additional file **3**  Lists of all cancer genes, known cancer genes, and candidate cancer genes. (XLSX 840 kb)

Genes (103): SMC3 H1-3 INPPL1 RPS6KA3 EPHA2 SOS1 ZNF750 ANK3 GTF2I ATF7IP AJUBA NOTCH3 KLF5 HLA-B BRD7 COL22A1 DNAH9 HGF CD70 SELP MGA CD1D ESPL1 USP9X METTL14 H3-5 TAF1 ALB MEF2B RASA1 ARID5B EGR2 ZMIZ1 ARHGAP35 PRDM9 APOB PIK3AP1 GNB1 GNA13 RXRA NXF1 CTDNEP1 FOXA2 RIT1 ELOC PTMA H1-2 IGF1R ZFP36L1 MAGEC3 MAGEC2 SOX17 UNC5D CDKN2B BTG2 IGLL5 TMEM132D TMSB4X FGF19 TLR4 INHBA RBBP6 H1-5 TPTE2 ADNP CHD6 SEMG1 DIS3 SIN3A IRF6 PDS5B POU2F2 KEL TRAF3 SAMHD1 FYN CD58 ZFP36L2 PIK3CD CD36 GABRA6 GPS2 GPR183 PIK3CG IKZF3 RPGR ANK2 CDC50A MACF1 ARSD RHEB CHD8 EGR3 CDH23 RHOB H1-4 G6PC1 NFKBIA SI KLHL6 H3C3 NIPBL COL5A1
Column: 13059_2018_1612_MOESM3_ESM.xlsx-104_candidatemultiplescreens-symbol
Caption: required. The lists of the (candidate) cancer genes are also available in Additional file **3**  Lists of all cancer genes, known cancer genes, and candidate cancer genes. (XLSX 840 kb)

Genes (703): FMR1 PNKD CSNK2B TLR9 CNTN4 H3-5 UBA2 DCAF4L2 RASGRF2 VEZF1 TP53BP1 RXRA DUSP16 RIPK1 HUWE1 KRT222 H4C5 ADNP LATS2 DAZAP1 SMG8 H2BC5 STIM1 USP28 GLIS2 FCRL1 PDE7B MGA ARHGAP35 NPNT BRD7 CLCN7 NCAPH2 EEF1A1 VARS2 SETDB1 ALPK2 RPS2 CARF IL33R ELF1 MUC17 SLC15A2 MAP2K7 DST FZD3 ZNF638 PDS5A ZNF99 DCLRE1C TIMM17A SMG5 CTNNA1 RRAS2 ZBTB7A TAP1 YEATS4 TRAF3 LIMK1 TMEM201 NBPF1 COL5A1 LUM CREB3L3 MACC1 METTL3 CPQ GNA13 KLHL8 GPS2 CSNK1A1 TMEM40 HPD FGF19 TLR5 HLA-B RICTOR PLXNB2 DISP2 KCNN3 DYRK1A IGLL5 VMA12 GABRB2 PIK3R6 HECW2 CFAP45 WNT2 ZFX ITIH1 SPTBN5 NOXA1 DNAAF5 FOXA2 RPS27 TAF1 CNKSR1 ADD2 UACA NHERF1 CMTR2 KPNB1 SLC26A3 FGFBP1 ATF7IP IRF2BP2 NEFH H1-4 ZNF227 CDH18 ACVR2B CREBZF COL9A2 CD163L1 SPTB KMT2E PRKCI TNFRSF10A SWAP70 NOTCH4 IPO7 LRP1 NKX3-1 CDH9 GIGYF2 NDUFB9 PLB1 LTBP2 ACD ZNF770 ANKRD12 CLEC19A KRTAP20-2 PDYN TRIP12 OCRL PIK3AP1 LCE4A TENT5D SCAF4 FANCM SMU1 PKHD1 LOXHD1 AMOTL1 C6orf136 NUP133 ATP5F1B LRIG1 MAML1 SHPRH TAF11 AZIN1 MYOCD MARK2 RPS15 SSH3 YTHDF2 PTGFR NDUFV2 MAP3K4 MAPK7 P4HTM COL5A3 G6PC1 INO80 TRIM51 RP1L1 SPTAN1 ITPR3 ZNF844 EPHB6 ERF TP53BP2 RELA KRT15 CDKN2AIP DGKA ELOC EGR2 PDAP1 UNCX ACO1 SI ST3GAL6 ADAM29 DDX51 GRIA2 BPIFB1 IRF6 KIF1A CDKN2B IGF1R WDR86 CSDE1 SHANK2 NAT10 ADH1B PAN3 GPX5 TRERF1 PNN EZH1 GLT8D2 SIRT4 OR2D2 SOX17 STK26 HDAC2 SMC3 SLC6A3 FAAH2 SLC1A3 TCP11L2 IRF2 B4GALT3 CHD6 TMEM216 RNF20 ACTL6B WNT5B CYP2E1 CDHR3 LATS1 RAB42 DACH1 SIGLEC8 LFNG NTN4 TBR1 NADK TRIM48 IWS1 HYCC2 RANBP9 PDS5B POLR1G IL4R E2F3 RASA1 ZNF750 EIF2S2 TLE4 NCAPD3 GAL3ST1 CTIF ZNF620 SIN3A ZFP91 TCHH HOXA7 PABPC1L LRRC37A3 APOL2 POU2F2 PLCG2 BCL2L11 RPGR PIK3C2G SCAPER ABCA10 DLL1 PODNL1 RNF168 NUP93 PTPDC1 HSF1 BRPF1 LCTL DIAPH1 TYRP1 GNPTAB NCAPG2 RCAN2 GORASP1 ARID5B FOXK1 HTR3C PIK3IP1 PLEKHA8 CRTAM TDRD10 CCDC28A TRIM23 KLF5 TMSB4X INPP4A DIAPH2 GCSAML RAG2 UBR1 SEMG1 SEMA3C EIF2AK1 MAPK8IP1 TSPYL2 ACTG1 CCDC120 RASGRP2 MSH3 PPM1L SIRAL1 RFX6 ZNF765 AFF2 ANKRD17 SRRT CACNA1A FYN BTG2 CNGA4 TLR7 CLASP1 EPHB4 CAP2 INPPL1 NCAPD2 PRKCQ HK3 GNA12 HNRNPK CTSS TMCO4 SPN CLASP2 XPO4 MORC4 IRAK4 GUSB DENND4B ULK2 LRIG2 NLRP5 SNX25 DAO PDE6G DIS3 EPB41L3 BHMT2 ZNF362 NSMCE2 MALRD1 EIF2AK4 WDR12 ZNF133 RNF111 GPR183 TLR4 MAP4K3 SAMHD1 ZMIZ1 HES1 PPM1J USP7 RO60 AFM SIN3B OR9A2 COL6A3 TBC1D12 SNED1 IL18RAP STK11IP CDX4 ABCD1 KALRN NEK2 GPATCH4 POLRMT MLXIPL NOTCH3 ALB FOXM1 XIRP2 SLC44A3 TPTE2 DNER EEF2 TP53INP1 SLC4A5 CHD1 FBXO32 ITGB7 NXF1 PIK3C3 STX2 LGALS1 EPHA4 RHEB SELP RUFY1 ZRANB3 ZNF471 S1PR1 RHOB BANF2 EI24 AJUBA OSMR STRADA MRPS31 WAPL NFE2L3 SSH1 DNAH1 SHKBP1 GABRA1 TRPV6 MMP13 UGT2A3 HLA-DRB1 MEF2D OMA1 SPMIP4 JAG1 ANKRD36 SMARCA1 LRRK2 RPS6KA3 NFKBIA RREB1 ODAM PIK3C2A ECT2 ZNF217 LRRC55 INHBA F5 SYNCRIP CALD1 ZCCHC12 SMC2 MAP7 CD58 TFAP4 TGFBR1 PCED1B PTPN14 PACSIN1 MYT1 INTS12 USP9X PIK3CD CD1D GNB1 NIPBL ODF4 GABRA6 CABLES1 PPIAL4G RIT1 PTPN22 EGR3 TEX14 FLYWCH1 COXFA4L3 MAGEC1 SULT1B1 ZC3H12A ANK3 KBTBD4 CD70 MICAL2 EDNRB SYNGR2 TRIOBP AMY2B PIK3CG HIVEP1 OR4A16 MACF1 ZNF180 GPRIN2 MYBL2 BTNL3 PLCH2 GPR32 WASF3 RBBP6 STK31 CCDC88A ZDHHC4 CAMKK2 CIMIP2A EMG1 GOT1 ADAMTS6 ATP8B2 MMS22L ZMYND10 CDON SDK2 JAKMIP2 TOX RPTOR ZFP36L1 PARD6B PTPN2 TLR2 HGF EDAR ITCH OR52N1 PDCD2L SIRPB1 MBD1 CCNB2 APOB TCF7 NUP210L TCERG1 ING1 DCTD ATXN3 TSHZ3 MKI67 AOX1 NBL1 GNAI2 LEMD3 SLITRK5 KRT13 TMEM147 PIK3R5 SF1 BRCC3 PARD3 NCOA3 KDM1B FAM50A IKZF3 NAV3 AADACL4 TEP1 PIK3R2 PTMA PLCE1 SOAT1 TNF CNOT9 TDRD1 DNAH12 CCNQ TPX2 ACOXL XBP1 FAM171B LEMD2 RGL1 CELSR3 TCP11 RFC1 GTF2I MAST3 CEP76 FOXR2 KMO SPTBN2 THAP12 TMEM220 PRX LAPTM4B NKTR ZNF677 H1-2 RSBN1L OXA1L ARPC1B SOS1 SMC4 RHBG HDAC7 KMT2B AGTR2 DRD5 NPAP1 SERPINB13 FGA SEMA3E ABCF2 AGBL2 CD200 DTX4 PGR TENT4B H2AZ2 KARS1 ADAMTS3 CDH19 SERPING1 PDSS2 AGO4 CARD6 ARMH3 C2CD4C FBXO28 ADRA1A SMG1 PRSS1 ZIC1 BABAM2 COL11A1 RAB40A CFAP47 ITPKB TRAF2 TXNDC8 RBM12 CABIN1 TGFA GRIN2D SLC38A3 ATAD2 HOXA10 TTLL5 KEL BAZ2A MAP2K3 GDF5 AQP12A EPPK1 ARHGAP4 CLIP2 PARP4 FOXK2 HNF4A SNRK CARNS1 FRMD7 USP5 CYP7B1 PASK TRPM3 BOC ALKBH6 SMG7 TLR6 MOV10 TRAF5 TBC1D3B METTL14 PAX2 ACTB CUL9 MSR1 ZNF483 FHOD1 GRHPR WDR64 MST1 EPHA2 MYO1B TGIF1 ZBTB7B CUL4B LIMCH1 PTPRU KANSL1 AHI1 SLC9C2 KRTAP13-3 ZFP36L2 SAMM50 RFLNA DHX9 MPO GLRA3 MIER3 IFT140 CCNI MROH2B CUL1 CHD3 AHCTF1 WDTC1 RBMX ZNF668 TTLL9 C3orf70 AZGP1 LTK H1-5 AREG FRMPD2 DRD3 TSHZ2 PROSER1 ADGRV1 CSNK2A1 DOT1L MED23 RAPGEF5 TRAF6 TNFAIP6 PDHB PTPN12 PDXDC1 LBP MRPS21 CHD8 ADD3 SLC5A3 ZNF28
Column: 13059_2018_1612_MOESM3_ESM.xlsx-711_candidatesamplesize-symbol
Caption: required. The lists of the (candidate) cancer genes are also available in Additional file **3**  Lists of all cancer genes, known cancer genes, and candidate cancer genes. (XLSX 840 kb)

Paper: PMC6317252
